Paper: PMC9296636
Source: Rummagene, which extracts columns of genes from supplementary tables. Genes are given as human symbols even where the study used another organism, and not in the table's order.

Column: 41416_2022_Article_1792.nxml--Nearest_Gene
Caption: controls, had the same direction of change and an absolute difference of at least **5**  The 20 retained DMRs with largest absolute difference between CCS and control populationPRDM8CRYL1KDM2BFAM38BMIB2WNT6ITGA2BPRDM16ZGPAT, LIME1FLJ42875, PRDM16LINGO3KRTCAP3, NRBP1ZFPM1DUSP6ATG16L2NAV1LOC388849HOXA4
Genes (14): KDM2B, CRYL1, ITGA2B, LINGO3, ZFPM1, MIB2, PRDM8, PRDM16, HOXA4, PIEZO2, DUSP6, ATG16L2, NAV1, WNT6

Column: 41416_2022_1792_MOESM1_ESM.docx-2-Nearest_gene; 41416_2022_1792_MOESM1_ESM.docx-3-Gene
Caption: which varied in the specific drugs, doses and treatment schedules. Patients were recruited between **1**  Supplementary files
Genes (101): ATG16L2, PTPN5, INPP5F, CMYA5, AGAP2, CACNG4, NFIX, CLDN9, MAP3K6, KDM2B, H3C6, ASPSCR1, MYBPC2, CNTN1, TRAPPC9, WNT6, ABR, ANKMY1, RADIL, STRA6, DDR1, SPATA33, LINGO3, TRIM14, DUSP6, SLC15A1, LIMCH1, LTBP3, COL11A2, ZFPM1, USP43, ITGA3, SLC25A2, PIWIL2, VARS1, DNAH1, FAM171A2, CRYL1, ITGAM, NRXN2, PRDM8, PROSER2, ZCCHC14, MIB2, HIVEP3, NEURL1B, WFIKKN2, MAMDC2, ZNF503, TNR, PTGS1, TNS3, TNS1, DNALI1, NPPA, IRAG1, RGMA, CCER2, PRSS36, MAD1L1, ITGA2B, TFAP2E, SEZ6, MEIS1, HOXA5, TTLL8, HOXB7, HLA-DPB1, PALM, ABAT, NAV1, LHX6, ALOX5, FAM110A, SLC8A3, PFN3, UQCC4, GCNT2, PAOX, PRDM16, LRMDA, FOXN3, ARHGAP23, CFAP44, SSH3, KIFC3, LYPLA2, SPTBN5, HOXA4, TP73, GALNT2, PIEZO2, FLYWCH1, DDO, MYORG, AGAP3, RIPOR2, ACSF3, UCN, ACAP3, IL36R

Column: 41416_2022_1792_MOESM1_ESM.docx-8-1; 41416_2022_1792_MOESM1_ESM.docx-11-Unnamed_1
Caption: which varied in the specific drugs, doses and treatment schedules. Patients were recruited between **1**  Supplementary files
Genes (75): USP43, FAM110A, FOXN3, PRDM16, TFAP2E, AGAP2, ZNF503, MEIS1, LTBP3, SPTBN5, DNAH1, DDR1, WFIKKN2, NAV1, LHX6, INPP5F, ZFPM1, HOXA4, MAP3K6, CCER2, MAMDC2, PRSS36, SEZ6, ATG16L2, CACNG4, ACAP3, KIFC3, UQCC4, UCN, HOXB7, PIEZO2, IRAG1, ZCCHC14, PIWIL2, PTPN5, FAM171A2, PRDM8, DUSP6, HOXA5, RADIL, ABAT, IL36R, CLDN9, ITGA2B, TNS1, TP73, TRAPPC9, ABR, WNT6, MAD1L1, ALOX5, SLC25A2, TNS3, LYPLA2, NRXN2, ARHGAP23, VARS1, RGMA, NEURL1B, CMYA5, LINGO3, CRYL1, STRA6, MIB2, AGAP3, TNR, HLA-DPB1, COL11A2, PFN3, DNALI1, SLC8A3, PROSER2, KDM2B, MYBPC2, ITGAM
